Paper: PMC7884591
Gene lists read by software from the paper's tables and supplementary files (Rummagene). Names were converted to human gene symbols, whatever the organism studied; row order is not kept.

Column: 13321_2021_493_MOESM1_ESM.docx-0-Receptor; 13321_2021_Article_493.nxml--Receptor
Caption: The outline of our work is shown in the flow chart of Fig. **1**  Additional file 1: Table S1. Lists the name, entry code, resolution, released date and deposition author for each receptor studied in this paper. Table S3. Lists the RMSE, MAE, R2 and PI values before and after calibration of the Glide docking scores under the conditions of different CSE function and fingerprint. Table S4. Lists the difference of metrics for the measurement of docking performance before and after the calibration, i.e., dRMSE, dMAE, dR2 and dPI for the Glide scoring function. Table S5. Lists and Figure S1. Shows the RMSE, MAE, R2 and PI values before and after calibration of the AutoDock Vina docking scores under the conditions of different CSE functions and fingerprints. Table S6. Shows RMSE, MAE, R2 and PI values before and after calibration of Glide docking scores for compounds in the external test sets from DUD-E database. Figure S2. Shows the comparison of RMSE, MAE, R2 and PI values before and after the calibration of the Glide docking scores for A2AR and CFX external test sets using the best hybrid scoring function (FP2 fingerprint with CSE = S4). Table S7. Displays AUC, EF1 % and EF10 % values before and after calibration of Glide docking scores for compounds in the external test sets from DUD-E database. Figure S3. Shows ROC curves before and after calibration of the Glide docking scores for A2AR and CFX external test sets
Genes (6): CNR1 DRD2 OPRM1 KDR MAPK1 CHRM1
